Paper: PMC8217513
Source: Rummagene, which extracts columns of genes from supplementary tables. Genes are given as human symbols even where the study used another organism, and not in the table's order.

Column: 41467_2021_23501_MOESM3_ESM.xlsx-m6A_down_shMETTL3_vs_Control-Unnamed_5
Caption: METTL3 depletion reduced **1**  Supplementary Data 1
Genes (1086): TM4SF19, EFS, SH2B1, CHMP1B, MAD1L1, FOXK1, TRIO, SUSD5, C6orf120, TMPRSS11E, STX17, PATL1, DNLZ, CACUL1, GYS1, FBXO38, GJA3, PIKFYVE, RBAK, DAB2IP, SH2D4A, C2orf68, ALDH1B1, SPOP, GALNT5, SENP3, TNS3, HNRNPA0, SUOX, AP4E1, AFAP1L2, ZMAT3, LRRN2, PIGQ, HSPA12A, VIPR1, TOP3A, RAB35, ITGB8, ZBTB1, MTMR3, DCAF17, NUAK1, JADE2, GTF2A1, SLC16A1, PHKG2, UPRT, SOX12, ENSA, THRB, GNG4, EHBP1L1, BPNT2, TLE3, COL4A5, GPBP1, ZNF146, KLHL28, DOCK5, AKAP8L, BTBD8, HP1BP3, TBC1D8B, SETD1B, NDUFC1, HLTF, NMT1, GJB5, ERC1, TINF2, RBM4, NOS1AP, GUCA1B, ATG3, SMC4, AMMECR1L, DAGLB, GDF11, TOLLIP, EPB41L2, SEMA3F, MTA2, MAP7D1, AFF1, TOB1, E2F2, FRMD4B, ZNF696, PPP2R3B, COPA, NUP153, EPN2, FAAP100, PPP4R2, WASF3, IPO5, CNNM2, GATD3, NCAPH2, RPS6KA3, TP73, ZNF106, SYNE2, FHDC1, E2F3, DDX47, ZNF507, SSH2, MAPK13, RNF13, PHC2, CDC50B, ZFHX2, SOS1, ZNF444, PTK2B, CHRM3, HMGN4, RNF216, DIPK2A, KLF5, UBL4A, INTS3, COL4A6, TAF9B, MORN4, WNK1, SNAI2, AGAP4, UBE2Z, GOLGA8A, NEO1, ADGRL2, ZNF609, MAP3K11, OVOL1, TFCP2, STK40, ZBTB4, PSMD5, CREBZF, ALKBH4, MARK2, RIPK1, BHLHE40, EPS15L1, PTHLH, SMAD5, RTN3, BLTP2, MFSD11, PCDHB6, DLX4, TRIP11, PCBP1, ABTB3, PPCS, MRPS11, MPHOSPH10, ZNF319, ANKS6, NHS, SLC9A5, MTA3, LRP10, ZMIZ2, CAMSAP2, MMS22L, ZNF660, SLC35F6, CAMK2G, AHNAK, FECH, POLR1G, PTCD1, RAPGEF6, NACC1, DENND10, BAMBI, GOLGA8B, ARHGEF11, ZBTB38, DBF4, MKKS, ECSIT, CEP250, AIRIM, TBC1D2B, FBXL12, HNRNPF, LRRC8D, PDP1, SRSF8, RTN2, DGCR8, PRDM11, PRRC2B, SRPK1, CCR7, SEPTIN8, SURF6, CENPO, SPOCK3, SYNJ2, PTCHD1, FEN1, ST14, PABPC4L, CDKL5, TSC22D1, MGAT5, PHF12, MED13, GNL3L, YTHDF3, CWF19L2, MLLT1, ZNF628, ZNF841, IRF2, ADAM12, ZNF787, ZNF765, PJA1, TSPAN9, CC2D1A, VANGL2, SYNGR1, NFAT5, MGAT2, RHOG, GRAMD2A, LCMT2, SACK1H, SLC35B3, RALB, LATS2, PRDM10, SLC12A2, ZKSCAN4, IKBIP, GLS, SCAF8, MSANTD3, TIGD6, ABCC5, SEC16A, SIRT1, CNNM4, BICRA, TSC22D4, CIRBP, USP38, UPF3A, CNOT12, BCAR1, TSPYL1, FOXF2, HNRNPA2B1, ARNT, GPATCH8, NIT2, ZC3H13, HNRNPAB, ITGA3, SRRM2, TLCD3A, BIRC2, VSIR, PLEKHA5, PTBP3, KRABD2, TBC1D9, UVRAG, SETD5, TMBIM1, SMPD4, RNF185, TARDBP, CNOT9, TCF20, ZDHHC5, NELFA, PIK3R1, HECTD4, PKD1, TRANK1, DHTKD1, REEP4, SAMD9, FLVCR1, INAVA, SLC41A1, ACTN4, ZNF480, ZNF26, USP47, CTSZ, GJC1, NCK2, TIAL1, ARHGEF10, ZWILCH, ID2, DOHH, MGA, PELO, AOPEP, PPRC1, PRPF38B, CLPP, TSHZ1, EXOSC2, HCN2, BORA, SLFN5, RLIM, POLDIP3, RFFL, SYDE1, RNF215, ZNF777, CDK6, TEAD2, BCL10, KIF13A, CDK12, ZDHHC24, ZNF449, RLF, SUSD6, SPCS2, LNX1, CABIN1, GNAL, MTHFSD, ZNF746, SHROOM3, MPRIP, NUPR1, BTBD3, TMEM81, TNFAIP8, KIRREL1, BICD2, CCDC97, CDH1, GPR27, PTPRK, HIF1A, DOLK, UBE2L3, GPR39, ZFP62, RHOBTB2, TNFRSF21, TMEM63C, SACK1G, MST1R, CBLB, GTF2E1, PCDH1, WTAP, STIP1, ASXL1, LRRC8C, EXOC3, PEX26, MID1IP1, MAFF, DICER1, KCNG1, STAT2, EWSR1, IFNAR1, LDAH, RNF31, FRMD4A, PDP2, ACTN1, PSEN1, DNAJB1, RWDD2A, MFN2, C1orf115, AP1G1, MTERF2, YLPM1, ZNF362, CACTIN, COBLL1, HIVEP2, ZHX1, USP42, PLEC, CKAP2L, SIAH2, MR1, RALGDS, BCAP29, RHBDF1, ARFGAP1, BRIP1, GTF3C3, RANBP2, NADK, NSD3, ZNF134, ZZZ3, ZNF320, RIF1, CCDC43, TOPORS, RIC8A, DDX21, ERLIN1, LARP1, THSD4, BSN, HS6ST1, IGHMBP2, HDAC5, RANGAP1, CCDC50, FAAP20, USP31, EXO5, ELP3, CLIP2, PHF20, INTS15, METTL18, CTNS, DHX33, RBM39, PDZD7, EHD4, BTG1, ZSCAN29, NUP62, PKP2, TASOR2, TNFSF13, KMT2C, PTCH1, SNIP1, PODXL, CKAP4, ZBTB17, ZNFX1, SQLE, B4GALNT3, UBALD1, XRRA1, FZR1, SMN2, MTR, SMAD2, COPS7B, MAFG, ABR, FEM1C, IRS2, ZNF791, ZXDB, ZNF592, MAP3K3, GRIPAP1, ZNF136, GGNBP2, BRAF, ANXA5, SRSF12, FYCO1, TFB2M, IL13RA1, TMX4, SLC35G2, TEX2, PPP1R15A, ARSJ, DLG5, DEGS1, SRGAP3, GAPVD1, ENDOD1, PRNP, ZBTB8A, APC, GINS4, GALNT2, RPL29, CMTM1, ZNF747, B3GNT8, NFYA, ACBD6, STAU1, KIAA0513, KIF1B, SNX21, MOAP1, PELP1, USF3, SMG6, THUMPD3, SLC38A12, ZBTB18, ZNF780A, TP53BP2, TSKU, ZDHHC9, EXTL3, ATAD2B, PTPRF, CCDC34, CYTH3, NSDHL, EVPL, MCM3AP, SPTBN1, ZNF155, MTF1, JRK, ZNF7, WDR6, TUBB3, PCMTD2, ZNRF2, ABL2, GRINA, COLGALT1, NME1, C6orf89, TAPBP, MMAB, GALNS, SRSF4, MRPS26, ZNF24, MAP2K3, HIC1, CLEC16A, ZNF518A, ZNF526, ADNP2, KLF13, CNPY2, UQCC5, TMEM184A, PGGHG, MADD, STKLD1, ZNF512B, STOX2, ATN1, B4GALT7, MLLT6, A4GALT, PGAP6, TRIM47, KRT6B, TRIM29, THEM6, MYBBP1A, GHR, ACIN1, PHLPP1, MRPL57, CELSR2, IP6K2, TEFM, ACSL3, HLA-G, CHD2, SRCAP, CYP4F2, DCLRE1A, PRR14L, ZBTB42, REXO4, SH3PXD2A, CLMB, PGRMC2, MFAP3, C1R, FOXD4L1, ZNF346, SCAF11, SLC7A8, ADO, PRSS8, LAS1L, CCDC77, ZNF638, TMEM127, RASSF8, TNRC18, CRYBG3, ZNF440, BIRC5, TATDN2, MAP1B, ARHGAP1, METTL16, TRIM13, ATP2B4, ARHGAP45, PPP6R1, NAXD, SLC39A9, PALM, TGFB1, PLEKHM2, FAM117B, LPAR5, IER5L, VGLL4, GREB1L, GCC2, ROCK2, ZBTB7B, C3orf62, LRRC8A, OS9, RBM34, GOLM1, GRPEL2, HMGA1, LRIG2, C1orf159, MC1R, KIAA0753, HNRNPU, TSFM, SVEP1, SMURF2, TRADD, CEP152, ZNF460, MAGEA2, PIP4P1, SON, UBAP1, NKTR, WIZ, NPR3, BMP8B, ARHGAP5, EPB41L1, COG2, BCOR, FAM185A, ATL2, CHPF2, COXFA4, DPH3, AKAP17A, ZNF711, B4GAT1, OBI1, CYP1A1, BLOC1S2, PFKL, CLSTN1, ZNF564, MAVS, KDM4D, RUSC1, OSTC, MATCAP1, ABL1, RPL26L1, JAG2, CEP170B, ATG14, PNMA1, CENPF, IRX1, PCDHAC1, SMYD5, PAPLN, MAPK9, OSBPL2, RAB3GAP1, RXRA, ABCF1, LTBR, SLC4A2, LDLR, L3MBTL2, DNM2, DEDD2, AGTPBP1, DPY19L4, HPS5, LAMC2, FOXO1, SUGP2, SLC38A10, ANKRD36, POLQ, NECTIN2, DUSP9, LRATD2, WDR7, TNRC6A, SENP5, SACS, BBS10, RETREG3, ZNF324, ZNHIT3, NDST1, PGBD3, QRICH1, ZFP1, ZDHHC23, ZNF654, DLX6, RELA, SDC1, AKAP9, TSPYL2, TRMT10C, RNF130, SLC25A1, EEIG1, USP54, ELF1, HGSNAT, ELMO2, ARID4B, NFE2L1, EPRS1, ZFR, VSNL1, FOXRED2, HMCES, HIC2, ZBTB11, KDF1, BRPF3, ZFP36L2, ZNF639, CAPNS2, SETX, GNA11, FAT1, DCTN5, PXYLP1, SAP130, ARHGAP21, FAM156A, ZFP41, MCL1, KCNS3, KCNJ13, NATD1, GOLGA3, PLCG1, INTS5, RBM4B, PITX2, TSLIG3A, CSNK1D, SOX13, MAN1A2, EXOC7, LRP6, SYS1, SUV39H2, PCF11, BCL9L, BBC3, TMCC3, VEGFB, ZDHHC3, COA7, MSN, NAA50, STARD7, PUS3, CHST10, RBM14, CELSR1, ARHGEF38, QSOX2, HK2, CCNT2, ZNF652, HSP90AA1, LGALSL, ZFAND5, TEDC2, MAPK1, WDCP, MAPK3, NPLOC4, PKP1, IFIT1, MOB3B, MTCL2, ZNF385A, NCEH1, NRG1, METTL14, RRP12, RMI1, DIAPH1, ZNF589, NSUN4, ST3GAL2, SIX1, ITGB5, LITAF, ZNF280D, ALS2, PARD3, UBQLN4, CNTD1, NCOA1, PKN2, MAPK6, CNOT2, AP3D1, NEURL1B, SNX17, IMMT, SGO1, ATOSA, UBE2I, THAP12, WTIP, ZNF226, WDR5B, PALM2AKAP2, DHCR24, PDLIM2, MAN2B2, JPH1, DHDDS, CUX1, TMEM201, CHID1, TRAPPC4, SMIM3, UBE3A, HES2, HSD17B11, RAPGEF1, PXN, NKRF, COASY, MON2, VPS13D, VANGL1, KDSR, LENG9, AGRN, FAM168A, DNAJA4, MAP4, SLC22A17, CCNJL, PIDD1, SLC25A29, THTPA, ANKRD11, AMBRA1, PYURF, STX6, SIN3B, ZSCAN12, ADRB1, TRIM2, MSL2, MGAT1, DNAJC3, GALNT3, RNF168, KCTD15, TUT7, MRPL40, MAML2, EPG5, LRSAM1, TPM3, HCFC1, TESK1, COQ9, PDXK, ETF1, LRFN3, UMPS, NDOR1, STIL, TRIM56, ZNF587B, AXIN1, FAT4, CEP170, WASF2, NFIL3, ERCC6L, GNS, INO80, DCP2, ARLN, BMS1, RXRB, LRRC8E, RNF40, RNF144B, MAP1LC3B, TRIM27, WDR3, RALGAPB, FOXP4, FANCD2, RABL6, ARHGAP39, SETD2, ZNF185, NKAPD1, CIT, SH3BP4, TMEM243, DFFA, CHST15, ZNF397, CARM1, LZTS2, YKT6, ADAT3, DEMA1, VEGFA, ZSWIM1, SLF2, DENND1B, MAP3K9, HAS3, FJX1, UBAC1, TAF8, ZNF77, HELZ, CTTNBP2NL, PCNT, CNTF, HECA, MXD3, XYLT2, PDXDC1, PPP1R26, LMNA, SLC12A9, RASAL1, ZNF646, NOTCH2, MOB1A, CCT6A, EP300, H2AC13, RGPD3, FBXO3, UBN2, RAB11FIP1, TST, PPP1R15B, ARF6, CDK13, MRTFA, IGSF3, TXLNA, ISG20L2, GRAMD4, GPI, SLC5A3, ARHGAP26, SLC25A22, LIMA1, RPS23, HLCS, ZNF630, SLC37A3, FGD1, SSH1, CLPB, PLPP6, DDX5, AGPAT3, RASSF9, SQSTM1, TEAD1, CYP1B1, GNAS, ZNF778, ATXN7L3, IQCC, CCP110, PCDHGA9, HIP1, LRRC14, RAB22A, LIX1L, ZC3H7B, TSNAX, NUTM2A, POLDIP2, CHMP6, PPP1R9B, SPTAN1, CEBPD, FIZ1, CTAG1A, NOTCH3, ZNF138, DCAF7, CCDC32, POLR3H, KRT15, CSNK1A1, OFD1, ING1, ZNF419, HS6ST2, TLR6, LAMC1, MFAP1, E2F7, ZBTB14, C3orf38, CEP68, PCLO, ZNF830, ZFP64, RIMS2, SAMD5, DSC3, ZNF205, SKI, OCEL1, ATP2A2, PLEKHH2, ALPK3, TMEM248, SMYD4, FZD5, PBX2, SPDYE2, LPP, ERCC5, FAM161A, KIAA0319L, ZNF229, MIEF1, RNF208, CASTOR2, KIAA0232, PBXIP1, CLCN3, LUC7L3, PCDH19, FAM3A, KLHL24, WWC2, VPS13B, EGR1, EHMT1, ZCCHC3, ARID5B, KREMEN2, HPGD, PATZ1, CIAO1, ZNF248, GOSR2, NADK2, ARFRP1, ANKMY1, CDC6, FZD7, AHNAK2, MOB2

Column: 41467_2021_23501_MOESM3_ESM.xlsx-intersection-Unnamed_0
Caption: METTL3 depletion reduced **1**  Supplementary Data 1
Genes (92): FAM185A, BSN, USP31, ZNF324, METTL14, TRANK1, ID2, CYP1A1, KCNJ13, MADD, RGPD3, NUAK1, LRIG2, PTCD1, DNLZ, SYDE1, GNAL, CLIP2, PDZD7, ZBTB8A, ZCCHC3, APC, ZNF746, ZNF780A, TBC1D9, BICRA, PCDHB6, CTAG1A, KIAA0513, A4GALT, CNTD1, KIAA0319L, DEMA1, ZNF229, LRSAM1, QRICH1, RAPGEF6, RNF215, AGAP4, CDKL5, ZNF765, MTF1, MOB2, GALNT5, BCL9L, DUSP9, ZNF778, VPS13B, AGTPBP1, SLC25A1, LATS2, FAM3A, GHR, PEX26, B3GNT8, CMTM1, SLC22A17, TIGD6, PGBD3, STK40, PHLPP1, NCK2, WTIP, ADAT3, WASF3, NUPR1, ZBTB17, SPOCK3, KDM4D, ZNF136, RASAL1, PKD1, ZNF248, SPDYE2, SH2B1, TUBB3, PGGHG, UQCC5, CAPNS2, TRIM47, ZFP41, FAM156A, IRX1, ZNF696, UPRT, SUSD5, HIVEP2, RTN2, SLC35B3, IFIT1, DEDD2, MR1
